Source: Rummagene, which extracts columns of genes from supplementary tables. Genes are given as human symbols even where the study used another organism, and not in the table's order.

Genes (1291): ANP32B, CHAF1A, NECAP2, CRYBG1, PNP, MTERF3, GRN, UPF1, MLEC, NOSIP, GBA1, SLC30A9, RAB11FIP1, SAMD9, ITGAV, ORC5, PLEKHA6, PRXL2A, HOOK3, AK2, SNX8, LRWD1, MCAM, CDH2, HMGB2, ARHGEF10, ARPC4, SUPT16H, GCDH, PGRMC1, CAP2, CKB, MYO9B, COMMD3, ABR, RPS3, YTHDF3, LOXL2, TJP3, RRM1, HNRNPA3, UBE2N, BCAM, TMEM109, CACYBP, LIMCH1, ERAP1, DDX27, NUSAP1, RNF213, NT5C, MARCKS, TRANK1, TFB2M, PDLIM2, RTF1, RO60, TBL2, DERA, KYNU, NOP58, GOLGA3, HSD17B12, LAMB1, MISP, LAMB3, MMAB, REXO2, GRPEL1, BRPF1, LACTB2, PHGDH, SHC1, S100A2, TPI1, MAP4, PLK1, GSN, USP8, ATXN2, ZBED1, TP53RK, OXCT1, ZC2HC1A, FAM3C, ARFGEF1, HECTD1, KIF2C, TXN, CTSZ, TMOD3, RPL6, AIP, AHSA1, NEK7, PSMG2, ST13, COQ7, LRSAM1, SUN2, IARS1, ZBTB11, FMNL2, MAP7, ZNF185, EMC4, SLC16A3, MRPS10, ANXA5, B2M, FTSJ3, ZFAND5, AP2A2, C14orf119, RPL38, TRAFD1, ACO2, MAFK, AP3D1, RPRD2, EPPK1, PTPN11, NT5C2, RBM8A, UFC1, DPYD, SERPINB1, PRUNE1, DNTTIP2, TP53BP1, L2HGDH, MYPN, DUS3L, SGPL1, MRPS6, PGAM1, NELFE, TELO2, PDCD6IP, ZPR1, NELFA, CTTNBP2NL, UBE2Q1, EIF4G2, PSMB9, DCP1A, LGMN, TUBAL3, NDUFV2, TBL1XR1, EIF2B1, ARPC3, CCS, ANP32E, CHAC2, TLK2, GOLGB1, IDH2, NAA50, UXS1, SNRPG, STAM, RPL7, DRG1, CNDP2, TIPRL, ARHGDIB, PPP2R2A, BLOC1S1, INTS13, PXN, PRDX1, GATD3, ZDHHC5, HMGA2, MT-CO2, RABL6, FLYWCH2, LYAR, CHMP1B, H1-5, ABCB7, PLSCR1, SORBS3, WASHC5, KIFC3, METAP2, HAUS4, FLOT2, NSDHL, AHCY, REEP5, TST, CNN2, MPP1, IKBKB, SEC31A, ASPH, MYO1B, ANXA1, VPS26A, C1orf116, AATF, PPIC, PPP4R3A, IPO4, MYH10, RPL7L1, TXNRD1, ESYT1, RTF2, CHD1L, PWP2, CCAR2, CRK, SOAT1, PFDN2, OCIAD1, LASP1, RNF5, GTPBP10, EVL, MRPL37, BCAP29, DDX52, BAIAP2L1, ZNF706, NF2, ZYX, EEF1G, HTT, SCD, DOHH, EGFR, ANP32A, ME2, DUSP23, TECR, ANXA11, APOL2, CTSB, TRMT1, SPAG9, DBT, NFKB2, SRSF4, SQOR, PSMB10, TAPBP, NELFCD, PTBP1, NPC2, CKAP5, PPP1R12A, IGF2BP2, NXN, PDLIM1, HIBADH, S100A4, CPSF2, HSP90B1, CHTF8, PRPF38B, WASL, XPNPEP1, BAZ1A, PDLIM5, WDR12, NPEPPS, TIMM8A, WAPL, MAPT, HSPE1, GALNT7, GFPT1, KRI1, RALY, NIBAN1, EIF6, SLC25A11, SNCG, TXNL1, SSU72, WDR77, LIN37, CLTB, WRNIP1, SPATS2L, JUNB, EIF2B3, MKRN2, MTA1, PARP14, IFIT2, ATP6V0A1, MTHFD1, ARF5, CD63, ATP6V1B2, GTF2F1, LMNA, UPF3B, INTS14, FRG1, GAK, CAMK2G, GIPC1, SERPINB6, RFC2, OAS3, RB1, HARS2, FLNB, TRIM23, LAP3, TMED5, CHTOP, CIRBP, P4HA1, CDK1, MRPL2, TPM4, PHLDA2, PDLIM7, UBFD1, GHITM, MAT2B, NDUFS5, DAGLB, ASCC3, NIPSNAP1, ETFA, DDX31, PRDX3, DDX17, MRPL28, IGF2R, CSE1L, ITGA2, FMR1, BCS1L, CROT, CLIC3, PRMT3, CAPN1, ACAA2, ERO1A, PLEK2, ARFGAP1, TIMP2, FIS1, RAB1B, DIAPH3, KRR1, HNRNPH3, INCENP, MRPS23, MAGEA4, NDUFV1, HUWE1, EIF2S3, ELAC2, STAT1, FKBP4, FERMT1, HP1BP3, GCLM, PBXIP1, NDUFA8, SDHA, EEF1D, PIP4K2C, ARHGAP17, IRF2BPL, PRDX2, SYAP1, RPL27, LAMC2, TACC1, HDGF, IFI16, ACBD3, MRTO4, RPS6KA3, SULT1A4, TRMT6, ARFGAP3, TPT1, S100A6, SEPTIN11, LIPA, PEX19, LSR, GTPBP1, EIF1, USP47, CCDC86, CYB5B, ATG7, HSPBP1, AKR1B10, ABCD1, SND1, PUS7, VAT1, TXNDC9, KIDINS220, NUP210, GMPR2, EPHA2, PUDP, IDI1, ERMP1, PIR, PEBP1, SYTL4, MICALL1, CA2, DYNLL2, MAP2K3, NOL6, KCTD12, SOD2, ALDOC, GDI1, NBDY, PKP3, PCNP, CAV1, POLR1E, H1-4, KDM5C, MICALL2, CALD1, IPO7, NHERF1, TPMT, AKR1C1, CISD1, SNX1, HSD17B10, PLEKHA2, CUL4A, YBX3, PLCH1, NAPG, SH3BGRL3, NANS, WDR43, SLBP, RBM14, TPM3, DBI, PRPF3, HMGCL, ATAD3B, GEMIN5, UBE2S, MYBBP1A, INPPL1, CYP2S1, UTP20, CSTB, NPTN, ILF3, USP15, ATL3, SLC27A4, POLA1, MRPL3, NHERF2, VAPB, ALCAM, SRGAP2, COA3, HADHA, BCAT1, BZW1, BAIAP2, TGOLN2, GALNT2, KIAA1671, PSMD10, RBBP7, GLRX5, PEDS1, SCFD1, HERC5, PCID2, SH3BP4, FHL2, TRIO, BAG5, PRKRA, CSNK2A2, WDR46, BLVRB, SLU7, HEXIM1, ARPC1A, MTPN, ANXA4, ALDH1B1, HNRNPH2, CZIB, MCTS1, TES, APTX, CYB5A, CARS1, CLIC4, TRIAP1, HSPA1B, TLN2, ACADS, SCYL1, RNF20, PLGRKT, ATP2B1, HTATSF1, EEF2, CCDC6, CUX1, SH3BGRL, UBE3A, SQSTM1, YKT6, SPART, SHCBP1, SYNM, CYRIB, DHCR7, SDHB, EIF5A, CTDP1, DLGAP5, AARS1, UTP4, BLOC1S5, IFIT1, CTSC, NMD3, UBE2T, FBXL18, ARF6, CDC37, FDPS, EPB41, CRTAP, KIF5B, NME1, DICER1, DLD, PDHB, OLA1, STIM1, CFL1, C12orf57, GPX1, PRDX4, HMCES, ESYT2, HINT3, ARIH1, ATP1B3, TCF3, DDX41, TANK, INTS5, RPS6KA4, TNFAIP2, DLST, ITGA5, POLR2M, LAMC1, BCAP31, AKAP12, RHOG, PSMB7, TMEM87A, SNRPF, ADAM15, PAPOLG, TMX1, UBR3, HTATIP2, DNAJC2, WDR47, ITGA3, SCO1, VPS29, UBAP2L, QTRT1, RPS13, AARS2, APPL2, UBE2M, RUFY1, PRKCSH, RSBN1L, G3BP2, MNAT1, CUTA, EZR, QNG1, CRABP2, CLIP1, DBNL, SCARB1, NUCB2, PI4K2A, PRMT5, MRPS17, NFU1, TPD52, CYCS, TRIM29, ERP29, MRPS28, RRAS2, C12orf43, ATRX, ARL2, YWHAQ, RIDA, PGK1, TMPO, RABGGTB, TOP2A, CNP, SNX3, COX7A2, TIAL1, HPRT1, HPSE, COX7C, MACROH2A1, CORO1B, FAM162A, CHM, ORC6, SERPINB5, ARL3, GEMIN4, TMEM245, FARSB, RPL35A, ADIRF, CD2BP2, PRC1, FANCI, OSGEP, RCN2, DCPH1, KPNA2, LIMA1, YARS1, ERBIN, CWC25, EXOC6B, HMOX2, CLTA, NUBP1, LZIC, SLC25A13, MDH2, PGD, UBAP2, PAPOLA, EIF4B, ASS1, DAG1, UBAC1, GATAD2A, IDH3G, COX20, RSL1D1, RIOK3, FBLN1, DPM3, EMD, CARMIL1, CEP170B, RASAL2, OXA1L, CTBP1, AP3B1, PKM, RPL9, PSME3IP1, PSMB8, STIP1, CFAP36, RPS4X, KNL1, DUSP11, EIF2S1, WDCP, DNMT1, SLC39A10, BROX, SP1, SACK1B, EEFSEC, RAB35, ABRACL, PPME1, ASAP1, DDX5, PFDN5, ATP6V1E1, MRPL39, TANC2, NSFL1C, DECR1, GBF1, IGF2BP1, NAP1L4, IFIT3, COL17A1, SEC16A, GBE1, UBE4B, WDR75, HPCAL1, DLG3, SEC24C, CDC23, RRP15, PAPSS2, PNISR, SAMHD1, ABRAXAS2, NUP153, AAGAB, PPP2R5C, EEF1A2, ADAM10, TOM1L1, TMED1, HEATR1, CC2D1A, ISG20, TNRC6B, CYP51A1, PYGL, CAPN2, FHL1, TXNDC17, CD55, SBNO1, SRP19, UTP3, NDUFA13, PDIA4, GPD2, PTK2, MRPL21, UBE2C, TMA16, CD99, GNS, SCAMP3, VAPA, GPALPP1, PSMC2, UBXN4, CAAP1, NUDT5, NOL10, PMVK, NSUN2, PBK, HMGN2, GNA13, SLTM, SNX33, RPL18, ZGPAT, TOMM5, AAMP, TARS1, CAB39, LLGL2, NDUFA9, UGDH, RHOF, UTP15, TK1, TRMT10C, CUL4B, LPCAT1, FAM107B, STEAP3, TOM1L2, PARVA, TMSB4X, ANXA6, EIF2B2, UGGT1, OAT, PMS2, CAVIN3, HACD2, ATP6V1C1, SMARCA5, PLIN3, RMDN1, KIAA1143, MTRR, CPVL, MBOAT7, ABHD14B, SLC25A1, MKLN1, CCDC25, CKAP4, REPIN1, RPL18A, PMPCB, ECHS1, HSP90AA1, PABPN1, NUB1, CDK5RAP1, MAP1B, VRK1, RRM2, GNPNAT1, IKBKG, PPFIBP1, MTX2, WDR1, KLC2, OGDH, APPL1, SRFBP1, COX19, ITGA6, S100A14, TFCP2, HMGN1, NT5C3A, DSP, FNDC3A, TPX2, SRP9, ARHGAP1, QDPR, RALGPS2, POFUT1, EGLN1, CCDC50, GSR, HLA-A, ATP5IF1, DHRS7B, ALDH3A2, H1-10, EEF1B2, UQCRFS1, OPTN, DPYSL2, MOB4, GLG1, PURB, G6PD, C1QBP, TM9SF1, ICAM1, CAPNS1, FAM184B, FKBP5, BLTP3A, COX6C, ACSS2, RNMT, FNTA, CEP97, SPATS2, MUC13, HEATR3, KPNA4, VHL, MARK2, NEMF, SRSF7, HKDC1, RAP1GDS1, SIN3A, DIAPH1, MCCC1, ASAH1, DIMT1, PTGR1, ANXA3, PLCG2, ACOT11, PYCR1, PTPRJ, CARM1, EIF2S2, LARP4B, PDAP1, DTX3L, HADHB, YY1, MANF, TCAF1, PUS1, TAB1, CHMP7, FASTKD4, MON2, BABAM2, NES, COXFA4, ZMPSTE24, MAGED2, DAP3, EEA1, MRPL11, FBXO7, IDH1, SEPTIN6, RAI14, STX7, MRPL47, RIPK1, ORC3, CEBPB, TAP1, CHD2, TSR1, WASHC4, RPL37, CENPH, RBMXL1, MRPS2, ARHGEF2, WDR3, CTNNBL1, CEP78, TKT, POR, GCN1, CRYZL1, TUBA4A, CUL2, ADAM9, PRDX5, OGA, HDHD5, NCK1, UAP1, GLB1, NR3C1, CHMP2A, PSMB5, RNF113A, ACAD10, CPOX, C9orf78, PKP2, TOP1, CPNE1, TRAPPC3, CERT1, DPP9, HM13, CAVIN2, CDC20, FOXRED1, ARHGEF5, PLA2G4A, SOD1, DHCR24, TIA1, AHNAK2, PPP1R13L, FECH, AFAP1, GATAD2B, WDFY1, RAP1A, LETM1, UBE2V2, FLNC, PAFAH1B1, NOL11, HMGCS1, GALE, IGF1R, BRD4, SNX12, CNPY2, TCP11L1, RIOX2, ACTN1, GCC2, MTCH2, ELOC, ACADSB, TOR1AIP1, UTRN, PIK3C3, PSAT1, GPKOW, ENG, TNFRSF10A, DVL1, AKT1, SPTBN2, CSRP2, DHRS3, PTGES2, APEH, LYN, HSPB1, IPO5, CHORDC1, UPP1, TBCA, PDXP, CEP131, EDC4, UFM1, LIN7C, MRPL41, GNAI1, GOLPH3L, CDK7, PPA2, MRPL9, TDP1, APRT, CARHSP1, SLC2A1, KHDC4, EXOSC2, TKFC, TSC1, BOD1L1, COA6, LMO7, MCMBP, CNPY3, MRPS18B, GTF2I, ME1, DYNC1I2, ERLIN2, LIMD1, DRAP1, APEX1, ANLN, CHAF1B, RAB5A, CEP55, ADPGK, RDH11, FUBP1, RAB5B, DDX19A, NAA40, BLTP3B, RAB8A, ECPAS, S100A16, ENAH, FASTKD2, AKR1B1, OSBPL3, HLTF, WDR74, L1CAM, PGM1, ECI1, ABHD10, PALLD, PDIA3, WASF2, GAA, SERPINH1, SRP54, LRRC59, PLOD1, ARPC2, ALDH1A3, HNRNPR, VAV2, RPS6KB1, GSTK1, PSPH, SRP14, NQO2, FARSA, FDFT1, H3C15, SRI, ATP13A1, TSLIG3B, CRKL, PLCB3, NPC1, TCEA1, EWSR1, VCPIP1, MARCKSL1, LZTFL1, ZC3H15, TRMT5, STMN1, SMG8, RBM47, MRPL57, THEM4, SEPTIN8, HAGH, TMEM97, DNAAF5, MYCBP2, FKBP3, ABI2, EIF4A1, NHSL3, PFDN4, HNRNPUL2, ILF2, NXF1, CAVIN1, YTHDC1, USP14, LCP1, NMI, PREPL, ARMC6, NDUFS3, TMED2, MICAL3, BIN1, LNPK, DDX24, ATP5PF, PTPN1, S100A11, NCSTN, GUK1, PSAP, MARS2, SCP2, UFD1, IDH3A, EPCAM, SYDE1, ELAVL2, HERC4, PFKP, MAPK3, BZW2, PPP2CB, SHMT1, SUB1, ARID1B, GLMN, GABARAPL2, ITGB4, FGF2, TMEM263, MRPL44, TAGLN, GRB7, PHLDA3, GCLC, SART3, NDUFA5, ACTR3, SMCHD1, GSDME, MOSPD2, EFHD2, ARHGAP18, MYL12A, PPP1R2B, CAMK2D, PTGR2, ITPK1, PDHA1, GATD1, VPS36, CNN3, CENPE, MRPL20, TALDO1, UFSP2, NTMT1, NDUFB6, RAB12, GNL2, ZNF622, OASL, CPT1A, NQO1, GPRC5A, PRKAR1A, PPIH, GNAQ, PYM1, PACSIN2, ADD1, GNPDA1, FKBP2, PGK2, SBDS, GRIPAP1, PPL, RAD23B, FNBP1, CDC42EP4, GLS, CCNB1, TATDN1, EDC3, MEMO1, PSMD6, HINT1, PPWD1, STOM, UHRF1, MDC1, MINK1, TACC3, NDUFA11, NOL9, CTSD, HK2, PDCD5, SEC62, FAS, ATP1B1, HNRNPUL1, EPRS1, PTPRF, PDZD11, SIRT5, EYA3, NOC3L, XPC, NARS1, C11orf68, F11R, NCBP2, WIPI2, SFSWAP, INF2, AARSD1, UBR7, MRPL19, ADSL, NADK2, PFN2, LACTB, ETF1, PLOD2, QKI, OTUB1, TRIM21, SAP130, IMPA1, NFKBIE, SLC25A6, EIF4H, BRIX1, CNOT7, EIF5, GOT1, SFN, SEL1L, BLVRA, ENO2, COX17, COX15, RTN4, RPS5, SETD3, CAPZA1, STK3, GTF2F2, BCAR1, RHEB, NOP9
Column: Table_2.xlsx-Quant-Unnamed_2
Caption: Click here for additional data file

Genes (220): TG, THEM5, ZNF557, PBLD, ZBTB20, NUDCD2, TMTC1, GNB4, ELAVL1, SIK2, THUMPD3, COX4I1, CYP27A1, C1QB, TLNRD1, DZIP3, INIP, CD47, PEBP1, DESI2, UBE2G2, RPS21, E2F5, SLC26A11, INPP4A, ABCB6, SULT1A1, BAP1, HDHD3, IGF1, MUC15, ARHGAP18, PCMT1, SH2D3C, CCNT2, TMEM50B, OAS3, RANBP6, CYP39A1, RPL14, RPS27, CYP2S1, ATP8B1, ZNF326, FBXO7, ARHGEF19, MTMR1, MAN2A1, RANBP1, RPLP2, JMY, IPO13, COX6B2, NECTIN2, PSPC1, MTREX, ORC5, RSAD2, TXNL1, PUS10, TNIK, SLC2A13, CHMP2B, RHOJ, STRBP, NOX4, CENPC, SHISA2, PCDH18, NFIC, LAMA2, RPS12, LRRC58, TIMM17A, RAN, TDRP, ERG, IFT52, GTF2A1, MAD2L1, TMEM87A, RILPL2, SLC15A2, CLDN10, GPM6B, FKBP5, SLC7A1, SZT2, SGPP1, KIF21B, AMOTL2, PBX2, CUL5, MED6, HDAC8, DDX52, CIAPIN1, ANXA2, TAOK2, ZNF3, SYNC, MTSS1, GLS, MS4A6A, GSTA4, ZNF678, CD8B, ZBTB1, RPL22, THBS1, FANCI, PARVA, SNCA, THAP4, RNF139, NTF4, OTUB1, LSM3, EFEMP2, TCF7L2, PRKD2, SAMHD1, NSMCE2, ADAM23, FAM120C, ARL4C, PRDX2, CHURC1, SLC1A4, CRLS1, ECPAS, RELCH, GPSM2, EYA3, RFC2, PI3, ZNF207, CSNK1G3, ROBO4, ANTXR1, SYS1, METTL3, ACTR2, SETD5, SLC31A2, VARS1, OS9, SUPT20H, SESN3, PTCD3, DPP8, RORA, CEP85L, ATG2B, YME1L1, ASB14, NEK6, WFS1, ZC3H4, KMT2A, RPL30, KLHL29, LACTB2, TBC1D1, PAPOLG, SLC8A1, MRPL43, LOC389831, MRPL50, DDB2, ACAA2, GSS, SMC3, SSX1, CREBZF, TUBA1B, ANAPC11, GGNBP2, SNX21, DYNLT2, PRORP, HNRNPR, ANXA6, NEXN, NTPCR, RNF123, LRIG1, ANPEP, XAF1, THBS2, MSI2, ZBTB8A, PPP2R5C, ODC1, RAB15, AZI2, SPTY2D1, STN1, ARPC4, NOLC1, TRAPPC2, DYM, ASB9, PPP3R1, CCN2, MACC1, NSD2, PDK1, CD55, MTFR1L, GUK1, DUSP3, EMC4, RNF24, CEP95, YAF2, CRK, ASNSD1, NAP1L5, CAV2
Column: Table_3.xlsx-Quant-Unnamed_5
Caption: Click here for additional data file

Paper: PMC7176914
